Gene lists read by software from the paper's tables and supplementary files (Rummagene). Names were converted to human gene symbols, whatever the organism studied; row order is not kept.

Genes (14): BMPR1A CTNNB1 FZD2 GNAS IHH LRP4 MEOX1 SOST TMEM59 WNT10A WNT6 WNT7B ZIC1 ZIC4
Column: main.nxml-Table_3-Gene_Name

Genes (8): EXOSC7 GLUD2 IL12RB2 NAA20 NKX2-2 NUP98 PCCA ZIC4
Column: mmc3.xlsx-Sheet1-Unnamed_1

Paper: PMC11426044
